Paper: PMC8177894
Source: Rummagene, which extracts columns of genes from supplementary tables. Genes are given as human symbols even where the study used another organism, and not in the table's order.

Column: elife-62320-supp9.xlsx-v1_8_0_Shigella_KGG_Quant_Resul-front_name
Caption: at the PTM site level, rather than the protein level (Supplementary files 7, 8, **9**)  MSstatsTMT normalized quantification report for KGG(Ub)-sites data
Genes (1723): MSH6, STT3A, PRDM1, RNF34, AMPH, ORAI2, WBP4, ACAA1, PMM2, LAIR1, ANAPC5, WSB1, STAM2, RRBP1, ZWINT, PGK1, CDK9, RBPJ, UBE2O, NCBP2, PIN4, PSMD8, NRP1, ALG5, NUF2, DAAM1, GBP1, ILF2, NUP50, CKAP5, MTA3, RPA1, CDC42EP4, ABCC3, RBP2, SAXO6, MCM10, PTAFR, TDRD7, HCLS1, FKBP8, IGF1, FCGR1A, SRP68, RPF1, RNF10, SBF1, PANK3, ARPC2, CENPQ, SUSD3, NUDT5, NONO, NOP2, RAP1A, RAB1A, CSDE1, USO1, MVP, RPN1, HEBP1, AURKB, PTPRA, REEP5, AP5B1, ICAM1, NIBAN1, UBR7, UBL4A, OGT, FKBP4, WDR75, DEK, TLR4, RER1, MIER1, MTA1, CSTF2, TOMM20, DOCK1, HIP1, FZR1, HGS, STX4, FBXO21, RAB10, RAB32, SUN1, GLTP, UPF1, SHQ1, CETN3, S1PR2, DDI2, UBC, NMT1, TLK1, HMGB2, H2AZ2, CNDP2, RBBP5, MORC3, SDC1, COPZ1, BCAT1, LARP1, HDAC2, SMC5, GPAA1, FCHO2, CD82, TPM1, PTPRM, RFC1, IRF5, KDM2A, SMC2, STRAP, SNX6, PHRF1, GPKOW, NAA50, UBE2B, SRPRB, SPRTN, RAP2C, PCM1, XIAP, IL3RA, LDHA, STX7, ZFTRAF1, ETS2, MYO9B, RCOR1, NOP56, WLS, HK1, RAB14, NCF2, SMIM7, ZMYM2, SS18, MYO9A, NCEH1, MFN1, PRPF19, TOR4A, INF2, WDR62, ASXL1, FXR1, ASCC2, SURF4, ARFGEF1, SPAG7, ARL15, TNKS2, DDX21, STX5, EPN2, NFAM1, CD63, ABCD1, ABCB4, SGTA, LATS1, RIPK2, MBD2, EPS8, CBLB, RRAGA, BUD23, STT3B, CBX1, ATXN3, SMG1, VPS35, VTI1A, ACTB, NOS2, UCHL3, BAG2, OAS2, CLIC1, ACOD1, OTUD5, NFIC, NCF1, TNIP2, KAT2A, PTTG1, IKBKB, G2E3, MTHFS, CALM1, ALG9, CASP9, KCNJ2, DCAKD, EFR3A, GLOD4, SP100, ERH, LMNB1, CBX4, DNPEP, PID1, AIMP2, PWP2, TRIM28, ACOX1, RIPK1, TRRAP, DDX3Y, CDK6, TEX10, CORO7, RAB5C, COPG1, TPR, XRN1, LBR, NUP93, STMN1, C5AR1, HADHA, VCAM1, TOP1, ATF3, RBMS1, PFDN2, SNRPA, HNRNPL, DCTN1, SPECC1L, UTP6, GAK, DDA1, QKI, GLYR1, TBCA, IDE, TLR7, PMVK, AFF4, DHRS7, NSUN2, UBA1, ALYREF, UTP18, TUT4, HNRNPD, EVI2A, ATP7A, PPP1CA, ATG7, UBE3A, DDX49, GRB2, FNIP1, PLK1, PHIP, GBP5, JAGN1, SNF8, TKT, TAOK3, RDH11, ARMC1, KIF5B, LDLR, PPP1R3A, TPD52L2, RUNX1, H2AX, TAF9, PLEC, SYCE1, CHKA, ATP5MK, ARL11, RGS11, IGF2R, HSF2, AGPS, LSG1, RNF31, RAB31, SNX27, ALDOA, PGM1, NUB1, LZTR1, XRCC1, S100A6, TRIB1, HACD2, YIF1B, CARF, ERCC4, GSK3A, PTBP1, PTK2B, RALYL, HMOX2, HDAC8, OSTF1, SKIL, CENPU, RIT1, POLR2A, PLCG2, SF3B6, GMPPA, USP9X, ANXA1, HNRNPK, RAB21, SUPT6H, ABCE1, EHMT2, OTUD4, CCND1, AP2M1, KHSRP, CD83, NAA15, GRK6, SLC44A2, HMGB3, CALR, SRSF1, NEDD8, ACBD3, PRDX5, EEPD1, PLK2, PEX14, NSA2, LPXN, ACTN4, DCTN2, CBX5, ARPC5, HNRNPF, CBL, AHSA1, MFN2, NAV1, CEBPZ, PLIN1, EIF3L, GCN1, SNX17, SET, ANXA6, FLCN, KIF1B, BICD2, TLR8, ANAPC16, BST2, IL7R, CISD1, MED23, RAD21, RBM43, PDE12, POLDIP3, CD86, RRP12, PEX5, MBNL2, DHDH, BIN2, ACACA, SKIC8, LSM2, BRD4, TMCO1, ELAVL1, EDEM1, DDHD2, MSMO1, G3BP2, ACLY, DDX17, PON2, UBE2C, VPS36, KIF15, PABPN1, KLF8, FOSL2, BTK, AAGAB, C5orf15, TDRD3, NFX1, MYO1D, TOP2B, FKBP3, UBL3, XRCC6, MIB2, MERTK, TPST2, MYO1E, RCL1, PDIA3, CUL1, GIT2, PPP4C, SYPL1, HUS1, UIMC1, SPAG1, PSIP1, CELF1, PBRM1, CSK, GGA3, TPRG1L, CAND1, PBK, MTPN, SUMO2, MARK2, ELL2, PDCD11, NFRKB, DHRS1, HNRNPM, PSMD7, SUMO1, RIGI, STOM, COPS5, SRPK1, THYN1, KHNYN, AIF1, UBE2N, NMI, BLM, EIF2A, PHF11, HELB, PAK2, ABCF1, UBE3C, PSMD3, SF3B1, LDAH, SCLY, NAMPT, MATR3, DAB2, BRCC3, DAXX, ARL4C, SEC13, PMM1, DDX5, CDYL, DEGS1, RSU1, GTF2I, SLX4, SMC1A, G3BP1, EPS15, CLU, GNAS, MOV10, ATF7IP, MTSS1, NFKB1, GMFG, PLPP3, GLRX3, DERA, GBP4, SWI5, GNA13, OSBP, EDNRB, UBXN6, UBL7, TTK, BAK1, PDS5B, PPM1B, MT-CYB, CASP8, GNAQ, IL4R, EID1, ARCN1, STIM2, GMDS, EMC7, NOSIP, SNX9, CDT1, DKC1, ALMS1, PHF23, PRPS1, CSF2RA, HINT1, POLH, TMA7, EHD4, PTGES2, UBTD1, SPAG5, MEPCE, PLEK, ACSL4, PCNP, IBTK, NUP85, FLNA, WBP2, RPN2, GOLT1B, NRROS, UHMK1, CD72, CTU1, FADS2, VDAC1, EEF1G, XAF1, PLIN2, TMUB1, VAPB, RIOX2, SNX2, CPEB2, RBMS3, KLF12, IRF3, MCM4, AFF1, SCPEP1, LASP1, GCC2, SGPL1, RENBP, PML, STX18, OTUB1, STRN, TAOK2, SCRIB, TMED4, TGM2, MCMBP, TRIP4, VPS26C, PBDC1, BAG5, ADNP, GNA12, HTRA2, ABCA3, EXOC6, RGS22, EFHD2, AATF, GSTO1, NEIL3, EIF3E, MKLN1, WAS, PCNA, CPSF1, CAP1, HTR5A, EXOC1, UMPS, BTAF1, AMD1, UBR5, RBCK1, TAB2, C1QB, SARNP, ACSL3, AP3S1, TXNRD1, BFAR, BLNK, TRADD, STN1, UBE2I, MYO7A, PYGB, ZMYM4, CD44, WAPL, MCL1, TSNAX, ZBP1, SSRP1, PLIN3, SMU1, CENPC, GNAO1, BUD31, STX2, DDX6, SMC3, PCNT, BTF3, ROCK2, APEH, TFRC, PRDX3, APOBEC3H, WDR81, TBXAS1, ZBTB9, SECISBP2L, IKBKG, UTP3, CELF2, AP2A1, ANXA2, CSNK2B, IPO5, PGP, GLIPR2, MYH10, NT5C3A, MAPK1, SUZ12, DHX29, FGF13, RFK, STAT6, MCM6, ALDH2, IGSF6, MIEF2, RAB35, TXLNA, RAB1B, MDM2, LAT2, SRSF5, U2AF1, PCGF5, AKNA, VAT1, DGKZ, APLF, CERS5, ADRM1, GNPAT, ILK, CREB5, IFIH1, PIGS, MAGOHB, IFI44, PSMD1, LRP12, NME2, ACBD5, CD300LG, STX6, CETN2, LEO1, TOMM40, BIRC6, PLD4, CPSF3, LCP2, PSMG2, CBX3, TRIP12, BCAS2, UBE2Z, AKR1C3, LAMP2, AURKA, TTC27, GINM1, DDX1, EIF3B, TAP1, ARF5, SC5D, WDFY3, SAR1A, FADD, PDCL3, CDK2, CCNB2, REEP4, ALDOC, HPCA, PPIH, ELF1, CTBP1, MED24, BRCA1, MTCL2, ROCK1, EMB, BLMH, AEBP2, ARF6, RTCB, CD68, NMD3, TNKS, PRKX, ARIH2, RBP1, FNBP1, TCEA1, CHTOP, CIAO1, DZIP3, CCAR2, CDC26, RHOA, ADPRH, SEM1, XDH, CUL4B, ARL8A, GGTA1, FBXL3, RBM47, UTP4, UBXN4, SMAP1, NPTN, UBTF, BARD1, UTP20, PRPF31, MBOAT7, SURF6, DOCK8, FXYD5, PCBP2, ANLN, REEP3, CLINT1, SYK, PARN, PUM1, SPCS1, SIRPA, HK3, SRPRA, CEP55, MCM7, DPY30, ACTA1, PTGR1, ILF3, DTX3L, TOP2A, CDC73, FIS1, PIAS2, GALK2, STAT3, SUFU, SYNE1, AP1G2, LYN, SASH1, SDC4, PDRG1, RAB18, ISLR2, USE1, NCKAP1, NUMA1, THOC3, PDXK, ZMAT2, ASH2L, SRP54, INPPL1, CDK16, SNX18, N4BP1, QPCTL, SNX14, VAPA, G6PD, NOC2L, ASB6, TKTL2, DDOST, RXRA, HERC2, GBP2, FLII, CTSA, SYAP1, MFSD1, SPAG9, CAB39, CASC3, CUTC, NUP43, IL1B, WDR7, CWC15, LMAN2, HMMR, NUP88, CGAS, PIM1, DDX46, APOBR, GGA1, BZW1, RRAGC, STK4, MELK, PIGU, F11R, DOCK7, UBXN7, WDR44, VDAC3, PHF10, PSD3, RNF25, RFTN1, STX12, SKP1, SZT2, BNIP1, RAB26, TAPBP, RAC2, ICOSLG, ATRX, CNOT9, RTF2, FUBP1, RCC1, SMARCB1, PHF5A, MED1, UGDH, POMP, UBR4, SPI1, ZMYM3, MCM3, PTMA, CTC1, STAP1, XRN2, EEF1A1, HVCN1, VIPAS39, CD9, CKS1B, RSAD2, NR3C1, MARF1, PPWD1, RAD51, COTL1, MYH11, GDPD5, CEBPB, PA2G4, CDK18, MED15, VPS29, KLF6, BNIP3, BUB1, SLC35C1, ATG5, RRP1, NMT2, PABPC1, RBM39, SHOC2, ASNS, CYB5A, CD28, SENP3, CUL5, ABCD2, RHOT1, ELP2, DDX42, EHD1, MTX1, MYO5A, LRP1, FLI1, RINT1, GID8, SCAF8, PDS5A, SCYL3, YIPF3, AP1B1, MACF1, BLVRB, ABCA1, DCAF6, KLF13, HM13, GANAB, ARPC3, CH25H, EXOC3, PEA15, ADAP2, GNL3L, LY9, EMC8, HAT1, DESI1, WDHD1, LSM6, GMIP, NOP16, NTPCR, TRAF3, ZMPSTE24, PAF1, ASXL2, EIF3C, BAG1, PSMD4, VPS16, RBM24, ZNFX1, TAF1D, P4HB, PUF60, TGIF1, STK3, YIF1A, NLRP3, RND1, DNM1L, PLRG1, TIFA, CDK14, SUN2, MYO1G, PPP4R1, HPS1, AP3S2, SKAP2, MYD88, ITM2B, SP110, MAT2B, KDSR, DNMT1, RBM27, AP2A2, VPS4B, FHL3, SVIL, NOP9, PANK4, UBE3B, CLCN7, RIOK3, FLOT2, TLN1, TRAF2, MED7, CLCN6, RREB1, CHERP, EIF3D, SEC63, CEBPA, ACSL5, TOM1, GRK5, ATP6AP2, GAS6, NRP2, TREX1, BTBD1, CNBP, CAPZB, CLIC5, DDX24, WDR11, NUDC, VDAC2, RGS2, IFIT3, RWDD1, PLD1, RAP1B, ALCAM, MTFR2, GSX1, LLPH, DHX9, ATF6, DCPS, CHP1, H2AC25, WDR77, FAF2, CMTR1, TREM2, SYNC, RACK1, MYL6B, CSF1R, BCAP29, AKT1, BCAP31, AUP1, DOCK2, BASP1, ATXN10, JMJD6, NBR1, ACAP2, SYNJ1, UAP1, COPA, CAPG, RALY, AP3M1, ISG15, TPX2, CRIM1, MKRN1, SNRPD3, ZYX, IRAK1, PCBP1, HMGN2, SPOP, NADK, DRG1, TRMT1L, CRIP1, STX3, PEX19, RASA3, RBM17, CSN3, RBBP6, EVI2B, AMER1, RBM45, IRGM, AP3D1, EEF2, EAF1, TPM3, FEM1C, ATG4B, CFDP1, CHD8, EBNA1BP2, ANAPC10, EDF1, STK25, STK24, ARRB2, PGAM1, PTPRC, SLC43A2, VMP1, SMNDC1, MTMR2, VAMP4, SRSF9, ETV3, FAS, HMGA1, EXOC4, PFDN1, NDC80, RAB5B, CPNE3, ADAR, TRIM21, DOCK4, RRM1, NPM1, COPB2, MEAF6, MYSM1, PSME2, CKLF, ZFYVE19, MDFIC, ANXA11, TXNIP, SNW1, F13A1, ELP1, GSTP1, MTDH, HMGN1, SYMPK, TOMM22, FOXK1, CNTRL, EEF1D, MCM5, NSF, ADK, BROX, NEMP1, UHRF1, IFT22, CHMP5, PEX1, ZEB2, TANK, MMGT1, KIF4A, NOL7, PPP1R13B, EED, NOP58, H2AZ1, DFFA, SLC30A1, GFPT1, GNL3, SRP14, STAM, PREB, NSD2, ATP9B, UBFD1, PTPRE, ADH5, IPO8, RDH14, ESYT1, GSK3B, PTOV1, NPLOC4, NASP, SERP1, SBDS, SENP1, TMX2, SF3B3, WBP11, UBAP1, ATP6V0A1, LEMD3, FBXO11, ATF1, UCHL5, BRK1, CD37, UBL5, WDR5, VPS18, PTPRO, ITCH, MOB1A, PPID, BAG6, ERBIN, CCAR1, ARL6IP5, CDC27, HDGF, CUL3, STAT1, SRRM1, BET1, ARHGAP45, SNIP1, TUBGCP6, PPP6R1, UTP11, ACVR1, SDC3, NME1, ATG3, CDKN2A, GNAI2, HMOX1, SYNE3, SUMO3, SGK1, DAPK3, ITGAM, FSCN3, TENT4B, ATP5MG, NAB2, PURA, VBP1, RHOB, EIF3A, TNPO3, CYB5B, LDLRAP1, MAP4, PXK, PARP1, SPG21, FBXO3, PPP2R1A, RBPJL, CPNE2, RO60, RIPK3, CDK4, DLG1, HSPA5, BRAP, WWP1, PTMS, SPECC1, STAT2, VPS50, CUL2, FAF1, TRAPPC14, GNAI1, AKAP1, SND1, SRSF3, SF3A1, ATP6V1F, RAB5A, PRMT1, LIMD1, RAB7A, SACM1L, MTMR6, KLC1, DDX3X, PSMD2, SMC4, IMPA1, MYO1F, GPNMB, STIM1, CERS2, CREB1, EIF3H, ARL8B, WDR48, AP2S1, DOK3, MTURN, POLR2B, CDK17, AP1S2, PDCD2, CHIC2, PSME4, ECH1, CEBPD, TTI2, DHDDS, DDB1, COPB1, ZFP28, CD93, PCLAF, NCOA7, GSTK1, MYL6, NCOA3, TET3, TLR9, TCF25, CYCS, EPN1, HERC6, ARPC4, TMED5, CCT6A, MYOF, DPM1, ASCC3, POLR2G, APEX1, DAG1, ZZEF1, BAX, HAUS5, IL16, RNF5, TPCN1, NBN, DCK, BIN1, ATOX1, RAC1, NCLN, CFLAR, PJA1, HTT, SELENOS, KCTD5, KLHL6, TIMM8B, SNX5, NDC1, CHEK1, SCP2, TEP1, HELZ2, EMD, ARF1, SPIN1, RBM42, UBE2H, RBM26, DOK2, ACTN1, PANX1, XPO1, SASH3, AP2B1, UBXN1, EEA1, ETFA, IKZF1, INTS9, XPOT, FRMD8, AMFR, MAP1S, ANO6, UBA6, RRS1, BNIP2, SPART, RFWD3, MILR1, RAB20, XAB2, SNX1, ASF1A, EBPL, SKI, FTO, ALG1, KIF2C, NISCH, CTR9, TMEM9, ANXA5, IRF2, ANXA3, ATAD2, MAP2, HPRT1, LMNB2, VPS4A, RTP4, PHGDH, MCM2, SLBP, SORBS3, PFDN6, BAZ1B, RALA, RFC3, HUWE1, FMNL3, MYO1C, PEPD, DPP3, TRIM24, PARP9, PARVB, STX16, SLK, NFKBIZ, LMNA, TIPRL, NRDC, INPP5D, AGFG2, MYO10, PYGL, LMAN1, VAMP8, U2AF2, BUB1B, RCC2, MGST1, NUCKS1, RP2, PPM1G, SERF2, CUL4A, EIF3I, PLS1, RAN, TPCN2, RTN3, TMED9, ECT2, ZFYVE28, PLCB3, CLIC4, DTL, FUS, WDR1, VPS45, NXF1, GMFB, TUT7, RFC4, PRDX1, WASHC1, CNR2, FANCI, RGS19, SRSF7, PDE8A, MIB1, CD151, ID2, SLC61A1, PLTP, CD2AP, CMIP, PIGL, TRAF1, XPC, RBBP4, COMT, CDC37, PPP1CB, DCTN4, ZUP1, MBD3, VAMP7, PSMD5, UBE4B, HEY2, CNNM4, SOCS3, AZIN1, SAE1, PEX3, CNNM3, AP3B1, CADM1, GPN1, TPM4, PSME3, SF3A3, UBR2, TNIP1, NVL, SLC66A2, MTM1, ODR4, ABI1, TYRP1, RPA2, CAV1, VPS11, TIPIN, IST1, UBE2M, ETNK1, ARAP1, AGO2, LMBRD1, COPS7B, UBE2K, RNF13, VAMP1, TPP2, PRPF3, RHOG, NDE1, H1-0, GCM2, FAIM, WDR6, YIPF1, TRIM8, COPS6, CDK1, JAK2, FLNB, TPD52, ITPRID2, NQO2, LMO2, EMC4, KPNB1, RAB30, AKAP8, AMPD2, VAMP2, FYB1, TECR, MED21, DHX58, TACC1, WBP1L, POLK, HLTF, SNX12, SOAT1, IFIT1, PELI1, KIF5A, FBRS, KIF23, YKT6, CHAF1A, DCTN6, HK2, JUNB, TMX3, UCHL1, TMUB2, PRR11, PARK7, KDM3A, MRE11, MSTO1, CBR1, WIZ, BUB3, C6orf58, HPS3, SNX3, CDC42, PAFAH1B1, ADAM8, RAB8A, ADRB2, CPT1C, NAA25, TES, HIPK1, FDPS, RBX1, PIN1, HMGA2, MITF, LSP1, DUS3L, MED6, IPO7, GKAP1, TPT1, RTF1, CYLD, STK38, CHD4, AHCY, ARL2, LIMS1, ELMO1, MYCBP, ITSN1, ACOX3, WDTC1, DCXR, AP1M1, PIGP, IRAK3, SRRM2, TBCB, OAS3, PIAS1, TP53, MEX3B, RBM14, NGLY1, CLN8, SFPQ, BID, RSRP1, COPS7A, TXNL1, ACSL1, DPP9, ADCY9, IKBKE, HCK, SLFN5, ABCC5, SGSM3, SRRT, PRDX6, RAB8B, SAP18, UBR3, VMA21, PWP1, JAK1, TSN, TNF, PPIA, APLP2, RPL14, NUSAP1, GPR84, ITPR3, MFAP3, SNX8, UBE2A, NUFIP2, HIF1A, CPSF6, UFD1, TNPO1, VPS53, IREB2, SRSF6, MSH2, FMNL1, CPT1A, PREX1, TRPV2, ANXA4, TRA2A, PYHIN1, UBA3, COX6C, SELENON, STK10, PTPRJ, EIF3G, ITM2C, TGFB1, TOMM34, STIP1, LIN7C, SEC62, HMGB1, DRG2, LPIN2, FKBP5, STUB1, SERF1A, TMOD3, WWP2, CPSF2, WDR26, IFIT2, SMC6, HPS6, ECPAS, PPIB, DHRS3, CRIPT, MTA2, MAPK8IP3, ARRB1, MYH9, NIPBL, NUP98, OGA, CETN1, TMX1, ZMIZ1, EEF1B2, FADS1, NOLC1, LTN1, TCHP, CD14, HDAC1, RAD18, DUS1L, DHX32, GTF2B, HNRNPC, HNRNPU, FERMT3, CENPB, APOE, ADD1, AMPD3, SAT1, ABCF2, PLK4, DCUN1D1, PI4KA, EIF3M, RTN4, KNTC1, MTOR, PPP1R12A, COA3, RBMX, MADD, CISD2, UBP1, RIOX1, SNX30, DOHH, HSPB8

Column: elife-62320-supp4.xlsx-globalproteome_KO_U-WT_U-Unnamed_1
Caption: in the global proteome and KGG(Ub) data (Figure 5A Figure 5—figure supplement 1A and **Supplementary file 4**)  Gene Set Enrichment Analysis (GSEA) performed to identify cellular processes overrepresented in ATG16L1 deficient BMDMs in Figure 5A
Genes (56): ISG15, SERPINB9, SELENOF, NEMP1, OASL, AS3MT, HLA-B, TOX2, HPGD, IFIT3, SRXN1, HLA-A, ASPM, MKI67, SIGLEC1, GPR84, PRDX5, GCLM, PRDX6, PANX1, PHF11, CBR3, ITGB3, AIF1, ACOD1, ECM1, SLC7A11, MGST1, BLVRB, MNDA, PADI4, NQO1, CEACAM1, ARG1, CALCOCO1, SQSTM1, FUT1, GCH1, SLC11A1, PALM2AKAP2, PRDX1, GAS6, RNF128, ALAS1, ASS1, IGF2BP3, PARP8, CAT, ATG16L1, S100A9, NBR1, IFIT2, WDFY1, ZBP1, PDLIM4, LGALS3BP
